Gene lists read by software from the paper's tables and supplementary files (Rummagene). Names were converted to human gene symbols, whatever the organism studied; row order is not kept.

Genes (60): A4GALT ADGRL1 BAG3 CAMK1 CCR7 CLDN1 CLDN16 CSF2 DENND2A DNAJB1 DSG3 ERBB3 EVI5L FBLN2 FBXW10 FKBP4 FLNC GLIPR2 GMIP HEG1 HID1 HPCAL4 HSP90AA1 HSPA1A HSPA1L HSPA4L HSPB1 IAPP IDO1 IL13RA2 ISG20 KIF7 MAFF MMP1 MUC20 NOTCH3 NRG1 NYNRIN PAPSS2 PARP15 PARP3 PC PTOV1 QSOX1 RELB RPL36A SACK1G SEPTIN5 SERPINH1 SLC16A12 SLC44A4 SLCO1A2 SPP1 SYNC SYT11 TMEM169 TRPA1 VWA5B2 ZFAND2A ZSWIM4
Column: elife-28652-fig2-data3.xlsx-HSF1_TMP-GeneSymbol
Caption: Figure 2—source data 2. RNA-Seq characterization of MDCKHSF1 and MDCKYFP cells: differential transcript expression. **Figure 2—source data 3**  RNA-Seq characterization of MDCKHSF1 and MDCKYFP cells: list of all transcripts displaying ≥2 fold changes in expression with p-values <10–5 for each treatment

Genes (38): AMDHD2 ARHGEF1 ATP6V0E2 BST2 CD300LG CMPK2 DHX58 ELF3 FGA GAPDH GCKR HSPB1 IDO1 IFIT1 ISG15 ISG20 LGALS9 MEI4 MMP1 MT-ATP8 MX1 MX2 NABP1 NONO NPM1 OAS2 PIN4 RASSF8 RPL21 RPL26 RPL36AL RPL37 RPLP0 RPS15A RPSA RSAD2 TAF1D TMEM9
Column: elife-28652-fig2-data3.xlsx-Hsp90_inhibitor_STA-9090-GeneSymbol

Paper: PMC5614556
